Paper: PMC12672940
Source: Rummagene, which extracts columns of genes from supplementary tables. Genes are given as human symbols even where the study used another organism, and not in the table's order.

Column: sj-docx-1-jop-10.1177_02698811251368364.docx-2-Gene_s
Genes (33): ABCG2, ADA, ADORA2A, ANKK1, ARHGEF38, ATF7IP2, CLK3, COMT, CYP1A2, DRD2, EFCAB5, EMX1, GADD45G, GCKR, GUCD1, MCCC1, MLXIPL, NEGR1, NOS1AP, NRXN3, NUMBL, OPCML, PDSS2, POR, POTEI, PPP3CA, PRIMA1, RANGAP1, SEMA7A, SLC44A4, SNPH, SPECC1L, TAFA5
